Paper: PMC3734129
Gene lists read by software from the paper's tables and supplementary files (Rummagene). Names were converted to human gene symbols, whatever the organism studied; row order is not kept.

Column: pone.0071239.s003.docx-0-Symbol
Caption: 77,000 people [7]. Our findings were concordant for a number of these regions – **Table S2**  SNPs associated with advanced AMD at P ≤1×10−8 in age-, sex-, and smoking-adjusted logistic regression models. (DOCX)  Click here for additional data file
Genes (13): ASPM, C2, C3, CFB, CFH, CFHR4, CRB1, F13B, HTRA1, KCNT2, PLEKHA1, SKIC2, ZBTB41

Column: pone.0071239.s005.docx-0-Unnamed_0
Caption: **Table S4**  Genes with AAMD-associated sequence variants within MAPK pathways. (DOCX)  Click here for additional data file
Genes (21): AKT3, CACNA1A, CREB5, FGF14, GAB1, MAP2K2, MAP3K13, MAP3K4, MAP3K5, MAP3K9, MAPK8IP2, MAPKAPK2, NFATC2, NR2C2, PLA2G12A, PLA2G4A, PPP3CA, RPS6KA2, TAOK3, TGFB2, TGFBR2

Column: pone.0071239.s004.docx-0-Unnamed_0
Caption: model, with the exception of that for NR2C2 (here the additive model was used). **Table S3**  Allele frequencies for AAMD-associated JNK MAPK pathway gene set variants. (DOCX)  Click here for additional data file
Genes (5): GAB1, MAP3K4, MAP3K5, MAP3K9, NR2C2
